Paper: PMC11807041
Gene lists read by software from the paper's tables and supplementary files (Rummagene). Names were converted to human gene symbols, whatever the organism studied; row order is not kept.

Column: 12672_2025_Article_1928.nxml-Table_1-Gene
Genes (12): SEMA6B, APOD, APOBEC3F, TGFB3, ISG20, CRABP2, CCL22, FABP4, CX3CL1, ANGPTL4, SCG2, PLXND1

Column: 12672_2025_1928_MOESM4_ESM.xlsx-Table_S4_1-Table_S4_The_differential_analysis_of_the_gene_expression_matrix_in_the_TCGA_database; 12672_2025_1928_MOESM5_ESM.xlsx-Table_S5_1-Table_S5_The_differential_analysis_of_the_gene_expression_matrix_in_the_TCGA_database
Genes (1263): TNFRSF17, PLN, PKLR, THBS4, CTSW, CCR7, MINDY2, MYCN, RIGI, TSPAN2, CYBB, CLIP3, NOTUM, SLC30A2, SYNGR3, PLAT, MMP28, NRP2, RAB31, DERL3, INHBA, ITGAL, GPR68, APOBEC3F, TIMP1, BCL6, ETV4, RASSF4, FECH, LCP1, LPAR1, CTSV, PCDH12, IGFL2, RHOJ, ADAP2, PLCL2, PLEKHB1, SPIRE2, GBP1, SPRR1B, BLVRA, ANPEP, SDC2, PAEP, AQP3, HHEX, CDK14, TCEAL7, IGFBP3, LCN15, DOC2B, PNMA1, DAPK1, CRYAB, ZNF618, AXIN2, PLXND1, CTHRC1, TMEM63C, ADAMTS2, VSIR, GJB4, IL12RB1, TREM1, FBLN5, CCL3L3, FSTL1, HAVCR1, EPB41L3, PLAAT4, LAMB2, ZEB1, ASPN, MFAP4, CAVIN2, STAT2, COL5A3, CCL8, KRT40, ACHE, CD163L1, SELP, GPR183, ASPHD2, SPOCK2, TAP2, KANTR, LY96, PALM, ASGR1, NRROS, ENPP2, SERPINB5, CADPS, RGS19, ADAM12, HLA-DQA2, A2M, HIC1, SPN, OSMR, TMEM47, GJA5, TIMP2, CPNE8, ANTXR1, DCBLD2, MMP14, HBB, PIM2, PLA2G12B, DOK3, ARHGEF15, HAPLN3, LGALS1, HLA-DQA1, COL1A1, MYO1F, SGK2, EFEMP1, HCK, LMOD1, CYTH4, PALM3, HCLS1, SLC6A14, BTBD19, FES, FRMD6, NR1I2, C3AR1, HSPB6, ITIH5, CD48, TNNT1, EMILIN1, LGMN, LCK, KCNE4, SLCO2A1, ANO1, C1QC, C5AR1, CD40, FPR3, CCL22, GGT5, VMO1, PCOLCE, CD74, SSPN, CALHM6, RTL8B, PLEK, C1orf162, NCOR2, SLC16A2, DHRS9, STMN2, FGR, LAYN, FYN, PLAAT2, HSF4, MYO1G, GABRP, EPYC, FCGR2A, SNAI2, HOXB2, PTGIS, STOM, SPRR3, NCF2, ARHGAP30, LRRN4CL, MAP1B, SELL, C11orf96, L1CAM, PDIA2, PTPRD, VSTM4, CD70, DPT, ADAM8, CPM, CHRDL2, BCL6B, SERPING1, EMILIN2, SYDE1, TACR2, TMEM252, ITPRIP, EYA2, C7, TIPE2, SOCS3, PKIB, OLFML1, FGL2, RASSF5, DIPK2B, REN, CD79A, GPX8, LRRC25, CCDC80, MX1, IFIH1, EPHA4, TCF4, DPYSL3, GIMAP6, FERMT2, MAP1A, VAV3, PPP1R16B, IYD, RFLNB, ROR2, SH2D3C, SLC22A17, DDR2, IFI16, MYH11, GUCY1B1, WWTR1, IFI44L, ELMO1, IFIT5, TUBB6, JAML, ADAMTS1, IRF1, GPX3, OR2I1, SLFN11, BEX2, COL16A1, ARHGAP25, CLEC14A, CAPN6, TFF2, S1PR1, PLA1A, JAK3, MAPK11, SPHK1, BTN3A2, MICB, PIK3AP1, KLK10, NOX1, STK17B, AHNAK2, XAF1, S100B, MAB21L2, FERMT3, CD93, SERPINF1, TM4SF18, BIN2, ACE2, CD53, BCAT1, SOCS1, PLEKHO2, CMKLR1, VPREB3, SPATA25, SYT7, SPARCL1, PLEKHF1, PDGFRL, CALCA, SLC38A4, CLC, RBP2, IL11, DSC3, TMPRSS13, WIF1, HSD17B2, GNLY, MMP2, CSF2, LGALS9B, IL10RA, CLIC4, NKD1, APBB1IP, SLC15A3, HPSE, SCARA3, POU2AF1, LZTS1, APOC1, ABCA1, SYT11, ARHGDIB, MOXD1, SPI1, CLDN5, CITED2, APLNR, APOE, RRAD, TGFB1, FBXO6, FAM20C, CALB1, TIE1, PTPRO, TAP1, APOL2, ZNF512B, GBP5, TTPA, CPA3, RGS1, S100A8, SLC49A3, TINAG, CXCR6, SLAMF8, HLA-C, MYH10, TLR2, GSPT2, HLA-DPB1, GUCY1A1, TMEM119, RNF144A, GZMA, CD163, FGFR4, COL5A2, ENGASE, IGSF6, ITGA11, CCDC69, VCAN, ATP2B4, PSMB9, CPA6, AQP9, RGS16, CCL5, GIMAP8, SAMD4A, HLA-DRB1, SAMD9L, LSP1, COL6A3, LYPD3, ITGAV, MAGEB17, ANO9, ARSL, ETV1, GADD45B, TNFSF13B, FHDC1, GLIS2, IL1R1, IL2RA, FGGY, RAB3IL1, RGS2, CTSB, SLC2A6, TRIM69, MSR1, FLNC, RNF122, EHD2, CAVIN1, HLA-DPA1, AXL, FAM78A, VIM, CCL4L2, CFTR, CEL, LAP3, HLA-B, FCMR, COL1A2, OLFML2B, CFH, TFPI, PPP1R14C, CCN1, RCAN2, SAMHD1, ADGRF5, DUSP5, ZBP1, CYBRD1, GPR176, ADGRL4, AKAP12, PNLIPRP2, WAS, IGFL1, CNRIP1, FREM1, NR3C1, NCF4, PTPN7, CDH5, SUSD2, HAVCR2, KRT6A, HTRA3, OAS2, ITGA5, PRAC1, PDE4B, SELPLG, ALOX5, SIGLEC12, CPNE7, FGF19, FDCSP, PLXNC1, SERP2, CCN4, PIK3CD, CHGB, HSPB7, GBP4, AIF1L, UBE2E2, VNN2, KIF26B, KLHDC8B, GNG2, GZMH, SAMD9, CD83, CALCRL, COX7A1, EMP1, SNX10, GUCA2B, OGFRL1, CYP4F2, GPR4, HLA-DOA, KCTD12, UBE2L6, B2M, CXCL10, SPP1, SERPINE1, MRC1, B3GNT7, IL6R, IL2RB, CD300A, LHFPL6, IFIT3, IKBIP, KRT7, LMO4, CRIPTO, LY86, ARSJ, FBXO32, F5, LAG3, CAV1, GPR132, HBA2, GNB4, SLFN5, STAB1, TUBA1A, PIPOX, SCARF1, NDN, COL14A1, FAP, HLA-DMB, EMP3, CDHR1, PARP9, GFPT2, EPHB6, SECTM1, CLDN18, PLCB4, PDE4D, KRT5, MPEG1, TAGAP, EGR3, SPOCK1, ADGRA2, GYG2, IFIT1, HK3, MPV17L, MDFIC, H4C5, G0S2, APOL1, MEIS3, CCL11, A4GALT, CRABP2, BHLHA15, COL15A1, PRKAR2B, TWIST1, ABCA3, JAK2, FGFR1, FABP4, TUBB2B, APOD, IFI35, SH2B3, CD2, SOD2, GNAI2, BASP1, FLNA, IL4I1, LY6G6D, CCL3, BCL2A1, CPQ, APOBEC3G, CTLA4, MSN, MRC2, CLIC2, RBP7, CNTNAP1, MS4A4A, TSPAN11, ITGAX, TWSG1, PTPRM, HSD17B14, ENO2, TGFB3, ADAMTS12, POU5F1B, ASCL2, APOL6, CTSO, S1PR4, ADA2, PLAC9, IL7R, TMEM86A, TEK, DDX60, CAVIN3, GLT8D2, R3HDML, AIFM3, GXYLT2, LRRC36, SFRP4, BTN3A3, ADAMDEC1, FHL1, MMP9, COL8A2, THBD, ISG15, CCL19, CD200, S100A9, HERC6, CSF1, ITGB7, KIF12, RSAD2, NPL, RAMP1, PRSS56, SHH, LHFPL7, ACAP1, CCL4, CCR1, RAB8B, LMO2, CCL13, KLK11, GPNMB, MCUB, IL18BP, GLIPR2, WIPF1, VNN1, STAT1, LILRB2, SELE, FABP6, RUBCNL, THY1, DRAM1, NNMT, MAFB, BTN2A2, ENPP3, CYP1B1, FBLN1, RNF125, CCL18, GFI1, LCP2, EHD3, MGP, ADAMTSL4, IL6ST, FRMD1, CCDC68, CLEC7A, CIMAP1B, GNG4, SRGN, LRRC2, PCP4, IL23A, NXN, SEPTIN1, SLC5A6, FCGR3A, CCL21, BHLHE41, ABLIM3, CD69, ZNF467, DKK3, C16orf54, GPR34, ALOX5AP, MEX3A, SLC4A4, MRGPRF, CXCL6, PLCB2, PTPRU, TRABD2A, GYPC, CSRP2, IFIT2, JAZF1, CD247, IL1B, HLA-DMA, CTXN1, VWA2, CSF3R, S1PR2, CD14, BIRC3, COL9A3, BICC1, RAB34, CDKN2A, LILRB3, CPXM1, GABARAPL1, CSF1R, NIBAN1, SGK1, PRKCH, EGFL6, FBLN2, LCN12, ACTA2, ACTG2, MFNG, BMAL2, ACP5, IL1RN, C1QA, DNASE1L3, SLC39A5, KRT16, CALD1, ITGAM, CSGALNACT2, PTAFR, PRDM1, ISLR, CHGA, ANOS1, DDX60L, CIDEC, CX3CL1, TUSC3, RENBP, PABPC1L, LOXL3, LIPA, DOK2, PIP4K2A, PLAU, CST7, IFI44, CXCL11, BATF2, SASH3, MT3, WNT2, EIF4E3, LIX1L, RECK, JCHAIN, CLEC10A, RBPMS2, CYGB, TRIM22, EMCN, COPZ2, PRRX1, FSCN1, FPR1, GAS1, SFRP2, RFTN1, ERP27, IL6, FSTL3, LOXL1, PECAM1, CRB2, CRISPLD2, CD86, HOPX, TSC22D3, LYL1, GIMAP7, GMFG, ISG20, ARHGAP9, CA11, SAA1, NEXN, CBR3, IRAG1, TNFRSF4, VCAM1, HSD11B1, FLI1, C1QB, SGTB, UCHL1, TNFAIP8, F13A1, TNS1, MMP3, TRPV2, COL11A1, IGL, CALHM2, FIBIN, MSC, CLU, NR4A2, RBBP8NL, MUC17, P2RY6, HLA-DRA, SERPINA6, ZNF532, SLAMF6, TENT5C, SLC43A3, ENG, MUC6, TOX2, SDS, NFAM1, TNFSF9, LPXN, MYL9, MFAP5, IL1R2, BARX2, LILRA5, MX2, BATF, CMTM3, ADCY7, PLA2G7, CRMP1, CLEC2B, CDKN2B, SLA, IGFBP7, TPBG, CAV2, PRR16, FBXL16, LY6E, ADAMTS4, SEMA7A, PDLIM4, CHST15, NAALADL2, SLCO2B1, CYLD, PYY, MUC5AC, EFEMP2, RAMP3, LOC102724971, ETV7, CXCL13, CMPK2, ID1, RTP4, LST1, SYTL3, TRIL, FNDC1, SYNM, MXRA5, LAT2, RASSF2, HSPA12B, MT1E, MNDA, NRP1, ITM2A, MAF, FOLR1, HFE, KLF9, HLA-F, CLEC3B, MZB1, FMNL1, ZNF385A, APOL3, CPXM2, HLA-DQB2, SPART, SPARC, TCN2, APCDD1, FGFR3, SLC37A2, IGFBP5, VASN, MMP12, FAS, TPSAB1, MAOB, HSPG2, COL10A1, GPSM3, DNAJB4, MEDAG, TAGLN, RNF144B, RNF213, ACKR1, CCN2, TREM2, PLK2, F2R, RETNLB, BST2, COL12A1, ITGB2, CACNA1D, NLRC5, CD34, MSRB3, HTRA1, FAIM2, RASAL3, DES, EPSTI1, TNFAIP3, C1S, SIGLEC10, FCGR3B, CRIP2, TIMP3, ADARB1, ULBP2, LTF, LATS2, PPP1R18, LDB2, FABP1, QKI, ARHGEF6, SPON2, CYTIP, FOXP3, CD300LF, RCSD1, CORO1A, CYP2W1, PILRA, BAG2, PDGFRA, COL18A1, TRAF1, HSPA6, VWF, FN1, KCNJ8, ANGPTL2, FZD2, SYNDIG1, GLI1, FZD4, EBI3, DLC1, HLA-E, MMRN2, CIITA, ITGA4, SOSTDC1, KCNMB1, CD37, NID2, AFAP1L1, MYCT1, SYNPO2, NUAK1, TMEM273, CALB2, LOC102723407, SIGLEC1, RNF43, TMEM140, LARGE2, LIMD2, APOL4, PLAUR, KIFC3, ZMYND15, AMOTL1, CTSK, CLMP, GJA4, CCR5, KAT2B, CD7, CD3E, PLA2G2A, LILRB4, CCL25, RAB27B, PLEKHO1, PODNL1, CKB, IKZF3, NOTCH3, SEMA6B, SSC5D, CD6, COL8A1, HLA-DQB1, MUC4, CHST11, CD27, COL6A2, H2BC8, MFGE8, TGM2, PLIN4, CD248, GEM, SRPX, DIO2, CAB39L, AOC3, PDE5A, RNASE6, RARRES2, TPSB2, RXFP4, MILR1, FOLR2, RASL12, ENTPD1, PALLD, ABAT, FNDC4, C1R, REEP1, WNK4, PKD2, OXGR1, LRRC32, SCG2, FFAR2, MYLK, VEGFC, PXDN, PODN, CYP2B6, DUSP4, PPM1M, NKG7, TNFSF12, LAMA2, THEMIS2, PDLIM3, MS4A7, AEBP1, GJB5, LRRC15, DOCK8, ETV5, FBN1, CD177, EVC, AREG, C3, PDLIM7, GPR15LG, MT1M, RCN3, EVL, VAMP5, TFCP2L1, PREX1, OSM, TSPAN4, TAFA5, JCAD, MS4A6A, ACOX2, SIRPA, TNFSF4, GRM8, CFL2, KRT23, FILIP1L, COL6A1, CLEC11A, CXCL12, CHRDL1, SCPEP1, SPON1, CD109, SULF1, CSF2RB, IGFBP6, PTPRC, PLXDC2, OSR2, GM2A, AIM2, EGR2, GJA1, IDO1, FOSB, WARS1, CERCAM, SP110, RARRES1, PLA2G4F, MT2A, CD274, PER1, ZAP70, LBH, OSCAR, VASH1, TP53INP1, OASL, MYRIP, CPVL, OAS3, NCKAP1L, VSIG4, MMP19, LOX, TNFAIP6, GIMAP4, MXRA8, LAPTM5, TBC1D10C, KLRB1, CHI3L1, CD8A, FLVCR2, DYSF, CYYR1, IL24, MAP7D2, COL3A1, CTSL, C1orf54, BTN3A1, LAIR1, ANXA1, PRRX2, KIT, SLC7A7, ATP10D, SEMA3G, AIF1, TMEM106A, KLHL5, HSPB8, TMEM45A, DUSP1, BGN, SAXO5, CLCN2, GZMM, GPC6, MSX1, SLC24A3, IFI6, ARL4C, ABI3, LMCD1, THBS1, MXD1, PRELP, A1CF, PRSS21, FYB1, SLC11A1, HCST, QPRT, IFFO1, SLC1A7, ALPL, PRF1, LTC4S, SPMIP10, GAS7, CCL26, C12orf57, COMP, RAC2, ATP8B2, POSTN, SAMSN1, CA2, FOXC1, PMP22, CDH11, CXCL9, CHST2, CNN1, TYROBP, CD52, CFD, HLA-DRB5, TPST1, SLC25A27, KRT14, ARMCX1, DCN, TMIGD1, ICAM1, VAV1, TNNC2, LAMA3, RAB38, TAMALIN, MMP1, SLAMF7, CKMT2, LAMP3, SNCG, HEG1, CCDC8, GREM1, HCAR2, JAM3, PDGFRB, ANGPTL4, SLC39A2, HIF1A, SLC19A3, DAPP1, CXCR4, SERPINB9, CCL2, FCER1G, TNC, FOSL1, PTGS2, KLF2, SLC2A3, EBF4, SCARF2, CPNE5, CD4, ARHGEF17, TRANK1, TNFRSF18, GNG11, TYMP, PLXDC1, SPRR1A, FBXL7, PMAIP1, USP18, HLA-G, TNFAIP2, INMT, LUM, OLR1, IHH, KRTAP5-1, PDGFC, EVI2B, CD3D, NXPH4, RUNX2, PDPN, THBS2, DRD2, FMNL3, TRIB2, LTBP2, NLGN2, ARHGAP31, TG, CST6, SLC13A3, ELK3, PLAC8, GBP2, NTM, LTB, CXCL8, STYXL2, COL5A1, DEPP1, CXCL5, MARCO, VIP, LY6G6F-LY6G6D, CILP, RUNX3, SEPTIN6, ARID3A, PARP14, CTTNBP2, HSD17B6, ETS1, HMOX1, CHST3, DPYD
